Paper: PMC5992829 (part 2 of 3)
Source: Rummagene, which extracts columns of genes from supplementary tables. Genes are given as human symbols even where the study used another organism, and not in the table's order.

Column: 40478_2018_548_MOESM2_ESM.xlsx-Correlation_mRNA-Protein_WNT-Gene
Genes (659): RPL30, LDHA, HNRNPH1, GAPDH, RRBP1, UBA2, PDIA6, ANP32E, CAPZA2, CAPRIN1, COPB1, GPI, CRYZ, PSMC2, RCN1, ATP6V1A, UBE2I, CAPNS1, COPB2, ACTN1, EIF5B, KCTD12, MOGS, PSMA2, TMED10, IMMT, AKR1B1, SNRPA, ALDH18A1, APRT, ERP29, H2AZ2, ANXA4, COPS3, DLD, ATP5F1B, RPL15, CCT6A, AP2B1, HNRNPK, NOP58, NDUFS1, LRRC59, MYL6, PSMA7, TNC, PSMD7, AHSA1, ATP5PB, FEN1, SRI, FKBP3, HNRNPDL, VAPA, HSPA5, RAD23B, GOT2, DDX21, RPS27, EFTUD2, PRDX3, CALR, ALDOA, SEPTIN7, DBI, TARDBP, GNB1, TRAP1, ACTR3B, WBP11, SPTAN1, TPM3, RAB10, ACAA2, ATP5F1A, ACLY, TPM4, SSRP1, XPO1, RPS5, CTSD, RPL22L1, PTMS, PSMA8, LAMP1, H1-1, RALY, SFPQ, CCT4, ARHGDIA, TRIM28, CAT, UBE2V2, HNRNPAB, CCT3, TKT, H1-2, ACTR2, CANX, PSMC5, HSPA6, RPL22, MYL12B, TUBA1B, MAP4, ILF2, BANF1, APOBEC3G, ELAVL1, CKAP4, SEPTIN9, HADHA, CFL1, ARF1, SLC25A6, PGK1, PARK7, RPL35A, RBBP7, CACYBP, H1-5, RUVBL2, PSMC3, PFN2, RTCB, RPL14, THRAP3, HDGF, SSBP1, HDLBP, YARS1, TGFBI, IPO5, GBE1, MCM5, LGALS1, PEBP1, COPG1, RPL19, RPS28, TRIM4, PSMD1, RPL9, CS, EIF6, FSCN1, PSMB2, SLC25A5, RAB14, TRA2B, IDH2, EIF4H, GMPS, VDAC2, COX4I1, DSTN, VDAC3, PSMC6, HSPA9, ACTR1A, TPR, RPLP0, GSTO1, P4HB, MDH2, CLIC1, RTN1, EIF3A, CDC42, RSL1D1, MAP1B, SNRPE, ATP5PD, MAT2A, TTLL12, RBM8A, COPA, CLIC4, RPL31, ATP10D, UQCRFS1, KARS1, EMD, CIRBP, MCM2, ANXA1, FLNC, TAGLN, TALDO1, EEF1D, RPL27A, FTL, NUMA1, TMED2, PRDX6, ERH, OLA1, RPL27, SERPINH1, EIF2S1, NONO, RPL3, CAP1, AP3D1, FDPS, HADH, RPL38, RPS11, APMAP, CRABP2, PSMD13, CD44, H1-10, CSE1L, PSMB3, DCTPP1, CKB, G3BP1, TPI1, MVP, CCT7, PPA1, RAN, MYH9, CBX5, HNRNPA2B1, ALYREF, SRSF3, UBA52, CNN3, ERLIN2, TAGLN2, FTH1, PSAP, COL6A3, VDAC1, MACROH2A1, NPEPPS, PPP2R1A, YWHAG, ECHS1, XRCC5, SMARCC2, GCN1, PSMB4, HYOU1, CCT5, MARCKSL1, RHOA, PDIA4, UBE2N, MAPRE1, HSD17B4, STMN2, PSMB5, MSN, CALM1, ESD, BAX, MACF1, KPNB1, ALDOC, SF3A1, EEF1A1, ACTN4, SFXN1, RAB5C, SNRPD2, SH3BGRL3, DHX9, UGGT1, KCNK15, SNRPF, COTL1, ARPC3, YWHAB, PSMA1, H1-0, TXNL1, HNRNPA0, API5, MYH10, SRRM1, PSMD2, AHCY, PFKM, ATP5F1C, MCM3, TUBA1A, PNP, RBM25, VCL, PA2G4, CDK6, SLC3A2, CAPZB, H2AC6, TXN, RPL11, PPIB, IMPDH2, KHDRBS1, HSPH1, PKM, USO1, COX5B, SF3B2, RPS17, PSMD11, HNRNPM, H2BC5, RPL35, MACROH2A2, ANXA2, SAR1A, RPS24, MCM6, SPTBN1, LETM1, DDAH1, PARP1, PAICS, RTRAF, LMNB2, UCHL1, HMGB2, PYGB, AP2A2, GFAP, HNRNPD, NSF, DPYSL3, ATXN2L, COL6A1, DPYSL2, CMPK1, RPS29, TOMM22, RPS23, SRP14, RPL10L, TPM1, GOT1, RPLP2, TPT1, MIF, PSME3, RPS15A, GDI2, TMX1, TUBB4B, DDX3X, ANXA5, ENO2, ILF3, TOP2B, SNRPB, SSR4, EWSR1, NUDC, PGLS, FUS, ECH1, YWHAH, LMNB1, HP1BP3, ATP2B1, ACTC1, DYNLRB1, H2AZ1, HSPA4, ABHD14B, AKAP12, RPL10A, VPS35, NUDT21, RAB7A, IGF2BP3, RANBP1, EZR, RPL18, GDI1, CAND1, ANXA6, HSPB1, SRRT, RAP1B, C1QBP, DDX1, EIF2B1, RBBP4, HNRNPF, SNRNP70, PRDX5, UBTF, STMN1, UBA1, SUPT16H, ATP5PO, SLC25A11, MDH1, SOD2, DYNC1H1, HNRNPA1, SCARB2, HMGB3, RPLP1, PSME1, HNRNPU, SLC25A3, RPS6, SMC1A, RPS3, SMARCA5, S100A6, SNRPD3, VARS1, EIF3B, H2BC21, PAFAH1B3, LONP1, PSMD3, PIP, SEC23A, ATP5ME, LARS1, STOML2, GNPDA1, CALU, MARCKS, DDX17, SFN, RTN4, ATP5MG, RPL24, GNB2, RPS19, TSN, TPD52L2, FERMT2, CCT2, ACTR3C, SURF4, MRTO4, RPL29, H1-3, MTHFD1, LRPPRC, FASN, YWHAQ, PSMB1, ACTR3, ACAT1, RAP1A, YWHAE, CALD1, PRDX4, UBE2L3, NUDT5, GTF2I, ATP1A1, FKBP10, GLOD4, PRKCSH, RPS15, HNRNPH3, HPRT1, RPS9, YBX1, SAFB, DHX15, MTCH2, AARS1, CLNS1A, PGRMC1, GSTP1, TOP1, HSD17B10, HSP90AA1, IDH1, PAFAH1B2, SET, ANP32B, UBB, TUBB, PDHB, HSPD1, AK1, VIM, HNRNPR, ARPC2, H1-4, RPS21, PFKL, BCLAF1, NUCKS1, ATIC, ACO2, UQCRC2, PSMA4, EIF4A3, TUBB2A, FBL, XRCC6, DDAH2, SERBP1, PLIN3, HSP90AB1, FLNB, PDAP1, VAT1, YWHAZ, AKR7A2, PSMA5, RAB6A, EIF4B, COPZ1, RDX, PABPC1, SSB, RPS2, NUTF2, SRSF7, RAB1B, FUBP1, CDK1, PLS3, STIP1, PRKDC, RAC1, HMGB1, CBX3, SF3B3, RTN3, MYH7, HSD17B12, STT3A, WDR1, PSMC1, MAP1LC3B, PCBP1, ARF4, SYNCRIP, HNRNPL, KTN1, RPL7, DCTN1, DPP3, NOLC1, COX5A, RPL12, TLN1, STOM, DECR1, PPP1CB, PYCR1, EIF5A, PCMT1, RPS4X, CYB5R3, TBCB, CPSF6, BASP1, HDGFL2, CTNNB1, TNPO1, PSMA3, RUVBL1, PHB2, FN1, NPM1, HINT1, TARS1, BLVRB, RCN2, CAPZA1, SRP9, CCAR2, BCAP31, MCM7, SF3B1, PGD, AKR1A1, CCT8, H4C1, RAB11B, USP5, DBN1, SARNP, SRSF6, DYNC1I2, UBE2NL, SOD1, PYGL, RAB2A, EPRS1, ESYT1, RPS16, RPN1, CFL2, APEX1, KIF5B, CBR1, IQGAP1, VCP, ZYX, CRYAB, RPS4Y1, EIF4G1, PSAT1, SNRPA1, PSIP1, EEF2, H3C1, PTMA, PTBP1, ENO1, CLTC, GLO1, RPS14, PDCD6IP, RPL8, NUP93, IPO7, HMGA1, EIF2S3, PSMD14, PGRMC2, RPS7, NES, RPS27A, SYNE1, LASP1, PLEC, RARS1, COQ6, H3-4, PSMB6, ACTA1, TMED9, RPS8, CSTB, IARS1, EIF4A2, NUCLEOLIN, CBX1, NSFL1C, SMC3, SNRPD1, SND1, SRSF1, EIF4E, PRDX1, PRDX2, TMPO, GSN, IDE, ANP32A, PHB1

Column: 40478_2018_548_MOESM2_ESM.xlsx-Correlation_mRNA-Protein_SHH-Gene
Genes (897): PCNP, RPL30, VCL, XRCC6, EIF4H, PSMA3, ILF3, PGRMC2, ARHGDIA, SLC25A12, CLTC, LSM4, PLIN3, ATP5PD, MYL9, SMARCC2, PFN2, ACTC1, RAB14, NCKAP1, VAPA, SMARCC1, MACROH2A2, SNRPC, MSH6, CPSF6, CORO1A, HMGA1, PSMB1, WARS1, BASP1, IGF2BP3, H1-1, CCT5, U2SURP, HSPA4L, NDUFB10, CORO1C, GFAP, EWSR1, H3C1, ARF5, HNRNPA0, AFG3L2, H1-0, CS, DNM1, RPL35A, SLTM, RPS21, DHX9, UQCRC2, YWHAZ, PRDX1, DSTN, DIABLO, KIF5B, RPS27, SRSF1, NNT, AARS1, HSPA9, UBTF, SNRPB, RAB7A, SPTAN1, SAE1, CAD, CHD4, SRI, H1-5, RANBP1, NDUFA13, ZC3H18, BLMH, VAT1, ANP32A, VARS1, DECR1, HP1BP3, LAMP1, PSME1, PDIA4, MRPL12, TMED9, LMNB2, COL6A2, TUBB4B, ANXA1, PPIF, RPL24, SRSF6, TKT, EEF2, EIF1AX, ETFA, ACLY, XRCC5, UBE2I, HADHA, RPL11, COPZ1, SSR4, PSMB6, HNRNPF, MRTO4, ALDH7A1, COPB2, LRP1, CSE1L, MDH2, PDHB, HNRNPK, PSMD11, RPLP2, CAP1, HUWE1, CALM1, BAX, VIM, GLUL, GBE1, PFKM, SNRPD2, SLC25A6, MVP, NDUFA9, HNRNPA1, CALR, H1-2, CAPZB, AHSA1, PTGES3, SUGT1, PRKDC, MAPRE1, IPO7, VPS4A, TMED2, DPYSL3, FUBP1, NPM1, SSBP1, PSMC1, PGLS, ATP5PO, EIF4B, ANP32B, NDUFV2, AP2B1, DCTN2, TRIM28, CSTB, RPS11, RPS28, IARS1, HNRNPDL, TOP1, DPP3, UGDH, EIF3B, PSMA8, TTN, AKR7A2, AP1G1, TRA2B, CRMP1, XPO7, SRP72, CMPK1, ATP1A1, IQGAP1, PELP1, STMN2, NUDT21, AKR1B1, AK4, MSN, RPLP0, CNN3, CAPZA1, XRN2, CKB, SRSF10, PSMC2, DPYSL5, ELAVL4, AP3D1, PSMD1, MYO1C, RAB5A, RPL10L, ACP1, EFTUD2, FLNB, HNRNPH3, YWHAQ, H4C1, CARHSP1, MAPK1, GOT1, TPM4, YARS1, HADHB, ACTR2, ISOC1, PRPF8, TMPO, COX5A, PLCG1, SMC3, PPP2R1A, TXN, PCBP1, DDX1, CYFIP2, PSMD4, SND1, ATP5PB, ATP2A2, ARPC5, CLIC4, SMC1A, SRRT, PRPF19, PAFAH1B3, DDX17, ANXA5, CRK, KCNK15, ATP5F1D, PAICS, ARF6, PIN1, COXFA4, SNU13, SUPT16H, ACTN1, CCT8, UBA52, CACYBP, ATP2B2, CAPZA2, ARF4, RPN1, CYB5B, UBA2, PARP1, SUB1, SLC25A3, PRPF40A, YWHAE, ATP5F1B, HMGB3, SEPTIN7, HNRNPU, FTL, ACTR1A, VPS35, TAGLN2, DARS1, LGALS1, CYRIB, HDGF, ACTR3, CFL2, HDGFL3, VCAN, PSMA4, PAFAH1B2, HSPB6, CALU, TBCB, RPL19, NUP155, AIFM1, HEATR1, COX7A2, CDO1, FBL, MAPK8IP3, ARL3, EIF4A3, MYL6, BCAP31, SAR1A, SRRM2, EIF2S3, FDPS, HNRNPH1, ALDH2, ARPC3, HMGB2, GTPBP1, SKP1, PGK1, RAP1A, CTTN, RAD23B, SYNCRIP, USP14, NUCKS1, ZYX, FKBP3, S100A6, H2BC21, CHCHD2, SMC2, ACTR3C, ALYREF, ARHGDIB, PYCR1, STMN1, HSD17B12, BTF3L4, RBM25, H2AZ1, SOD2, SET, COL6A1, XPOT, FH, RBM8A, TFAM, SRP14, RPL9, ATP6V1A, PRPF6, CCAR2, APOBEC3G, CKAP4, PRDX6, PLOD1, YWHAG, TTLL12, GART, SH3BGRL, PSMD3, PSMB4, PHPT1, AP2A2, SERBP1, H1-10, APRT, PFDN1, SFXN1, CAPN1, CHMP4B, MCM2, HMGB1, KDM1A, CFL1, CBX3, ACTR3B, PUF60, RPL15, FHL1, NCBP1, UBE2L3, COPG1, RCN2, USP7, SF3A1, PRDX3, GAP43, DBN1, DBI, PSMD12, RPS2, REEP5, TAGLN, UBE2V2, TCERG1, DYNC1I2, ARCN1, NDUFS1, ERP29, RPS9, PFDN2, DDAH2, MACF1, SMARCA5, ATP6V1E1, CRYAB, SPTBN1, PSMB2, ALDH18A1, STOML2, YBX1, SNX3, TOP2B, BLVRB, HSPA5, GLO1, RPL35, COTL1, GOT2, PSMA1, EDF1, SMARCA4, LETM1, TPR, ACAT2, APMAP, RPS4X, NSF, H2AZ2, HSP90AA1, G3BP1, PSMB3, GSTO1, API5, SYNE1, TSLIG3B, MYH7, RPL7, RTN3, SF3B2, COL6A3, RPS4Y1, APEH, CYFIP1, EIF3A, RAB18, CNDP2, CUL3, DDX18, RTN1, GMFG, ADAR, LARS1, RPL22, EIF5B, LAP3, H2AC6, HK1, TBCD, SRSF7, RAB6A, HDGFL2, VPS29, DDX3X, DNM1L, TOMM22, ATP5IF1, PSMC5, IPO9, AKAP12, TUBA1B, NCAM1, HSP90AB1, MYO1B, RAB5B, EIF1AY, PLEC, CALD1, GSTP1, HSPD1, DCTN1, H1-3, CHCHD3, PKM, SNRPF, RAN, ELAVL1, DUT, H3-4, RAC1, PPP1CB, PGD, GCN1, TOP2A, ACO1, ACAT1, RTCB, PARK7, GNB2, EEA1, XPO1, HSPG2, HNRNPM, EZR, RPL29, CCT6A, RPL36, SH3BGRL3, KARS1, APEX1, PTMA, GDI2, NONO, PFAS, COL1A2, NUTF2, UGP2, P4HB, CANX, CCT7, PNP, PRDX4, OPA1, ECI1, DLD, WDR1, CLIC1, ATP2B1, NUDT5, HSD17B10, PGRMC1, PDIA6, RDX, PDS5B, SARNP, GLOD4, COX5B, SLC25A13, VDAC2, SF3B1, TNC, ATP5F1C, HSPA4, CRIP2, ATP10D, TAF15, RPS23, RPL27A, RALY, COL18A1, UQCRC1, LONP1, ANXA6, MCM6, SNRPA1, EIF3F, FEN1, NUMA1, RPL22L1, PSMA7, RPL34, CTSD, FAU, ACADM, RPLP1, RPS6, RUVBL2, EIF6, NPEPPS, GNPDA1, FKBP10, TMEM33, TUBB, RAB10, ECHS1, PRDX5, HNRNPA2B1, RRBP1, SNRPA, SARS2, PSAT1, PTMS, RPL27, TARS1, DHX15, RPL18, AP3B1, NUP93, GRHPR, TUBB2A, PIP, RPS3, PHB1, PCMT1, SNRPG, PSMA5, DDAH1, RAB2A, MYL12B, TPP2, PPIB, MYH9, FLNC, TMX1, KPNB1, SLC3A2, DEK, RAP1B, TMED10, FTH1, TUBA1A, GUK1, PFKL, PSMB5, OPALIN, SNRPD3, CTNNB1, GSN, NES, HPRT1, ENO1, TRAP1, ADSL, ATIC, ACTA1, TPD52L2, LRRC47, COQ6, CDC42, PHB2, ENO2, PDCD5, RPS27A, PPIH, TSN, RAB11B, RPL38, SNRPD1, IPO5, GAPDH, CDIPT, COX4I1, SMC4, UBE2NL, PYGB, IDH3A, EIF4G1, SCARB2, VDAC1, MYOF, TPM1, HNRNPUL1, SNRPE, AKR1A1, SGTA, RPL10A, DYNC1H1, YWHAH, AHCY, CAPNS1, TNPO1, HDAC2, RAB5C, ERH, SERPINH1, ILF2, UQCRFS1, CTPS1, ACTN4, TARDBP, GRB2, SEC23A, NUDC, STIP1, PPP1CC, CCT3, HINT1, RPS16, RBP1, FN1, ADH5, UBE2M, MOGS, HDHD2, UBA1, MARCKS, TXNRD1, LRRC59, ETFB, DYNLRB1, MARCKSL1, RALA, RPS5, PSMD2, PA2G4, RBBP7, ACO2, PNN, EIF3I, RAB1B, RPL12, RCN1, RPL31, PSIP1, MCM5, ATP5F1A, MAP4, PTBP1, RHOA, RPS14, OGDH, CAND1, C1QBP, MSH2, LRPPRC, HNRNPAB, GTPBP4, VCP, EIF3G, RPS19, SRP9, FERMT2, MAT2A, ACIN1, PGM2, PDCD6IP, PPA1, SAFB, HYOU1, ARF1, ABCF1, DCTPP1, PSMA2, CHTOP, COPA, ANP32E, HSPB1, CSRP1, SNX12, IMMT, ESYT1, ARPC2, RPS15A, SSRP1, CBR1, NOLC1, SON, FASN, HNRNPR, MTHFD1, MCM4, MAGOHB, RAB35, BCLAF1, GMPS, MYBBP1A, RAD50, MYH10, GTF2I, NOP58, HSPA6, ATP5MG, MCM7, PSMC6, EMD, FUS, RARS1, EIF4E, IMPDH2, TPM3, ANXA2, GMFB, EPRS1, SRP68, KCTD12, COX6C, RPS17, YWHAB, PRDX2, USO1, RPL8, PPM1G, SSB, RBM3, KHDRBS1, RRM1, DDB1, FARSB, RPL14, SRM, ESD, SFPQ, RPS7, UPF1, GNB1, ECH1, EIF2S1, PSME3, RSL1D1, MAP1LC3B, SART3, ALDOC, DDX46, CBX5, EEF1A1, PRMT1, HSPH1, SLC25A11, SRSF3, CAPRIN1, TRIM4, TPI1, SNRNP70, SLC25A5, BUB3, STAT1, AK3, NUCLEOLIN, MIF, DLAT, HCFC1, PGM1, CRYZ, HDLBP, RTN4, EPB41L2, EIF2S2, ABHD14B, DDX23, ACADVL, HNRNPD, PFKP, GDI1, EEF1D, PRKCSH, SOD1, RPS15, LDHA, EIF4A2, PREP, RBM39, UBE2N, CCT2, IDH1, RPL3, PEBP1, IDH2, H2BC5, PSMD7, SFN, UGGT1, SNRNP200, OLA1, CDK6, MCM3, EIF5A, RUVBL1, CAV1, PSMC4, TLN1, NSUN2, DDX21, U2AF1L4, RPS24, VDAC3, UCHL1, HNRNPL, USP5, RANGAP1, HMGN2, WBP11, YKT6, CKAP5, RBBP4, SEPTIN9, NDUFS3, TALDO1, MDH1, MYO6, KAZN, DST, U2AF1, RTRAF, GPI, LMNB1, CYB5R3, LASP1, CCT4, BTF3, THRAP3, RPS8, CIRBP, SRRM1, MAP1B, CBX1, KTN1, PRMT5, UBB, PDAP1, CORO6, PABPC1, ACAA2, ATAD3A, LGALS3, ACOT7, ALDOA, UBE2K, DPYSL2, SHMT2, LSM8, AK1, SF3B3, COPB1, MACROH2A1, FSCN1, TPT1, CNRIP1, HADH, TXNL1

Column: 40478_2018_548_MOESM2_ESM.xlsx-Correlation_mRNA-Protein_Group4-Gene
Genes (888): HSD17B10, SH3BGRL3, CUL3, YWHAB, AK4, PSAT1, NUCKS1, SAFB2, PPIB, SFN, NIBAN2, SHMT2, EEF1D, SLC3A2, LARS1, AARS1, HADH, AK3, HSPB1, CAPNS1, CAPZB, KCTD12, ISOC1, SNRNP200, TXNDC17, ECHS1, MAPRE1, CYFIP2, RAB6A, KIF5B, EZR, RNH1, RAB18, RPS28, SUPT16H, MAP4, CNN3, ELAVL1, SOD1, NUCLEOLIN, PSMC5, PDS5B, LRP1, CORO1C, DYNLT1, GEMIN5, RPL27, TMX1, RPL31, RAB5C, PRXL2A, HUWE1, FHL1, PSMC4, PCNP, XPO1, HMGN2, H2AC6, FTL, NDUFS3, MDH2, PABPC1, IARS1, ANP32B, CBR1, HNRNPH1, HROB, EIF1AY, NCKAP1, RPS14, LAP3, PYGB, SRRT, ESYT1, AHCY, PRPF19, SRRM1, ACTN1, HNRNPK, PGLS, ATP6V1A, ATP2B1, KAZN, HMGB3, FN1, RCN1, CCAR2, PSMA7, PSME3, SSR1, UBA1, NDUFA9, RPS15A, PTBP1, IDH3A, FARSA, SRI, SPTBN2, CCT5, BRD3, PAFAH1B2, THRAP3, ALDH1B1, GMFB, COPB2, HSPA4L, FH, NONO, SUB1, HNRNPDL, PGRMC2, CDIPT, DBN1, ACTC1, RPS19, LRRC47, CRMP1, HDAC2, SNX3, IMPA1, PSMD11, CNP, CAPZA1, TGM2, IMPDH2, OGDH, RBBP7, DECR1, NDUFS1, FKBP10, AK1, GPI, CSRP1, NOP58, STMN2, ACTR3C, DDX3X, RPS6, DYNC1I2, CNTN1, TNC, NUDT5, RPS27, RPL27A, CMPK1, ECI1, RPL8, SNRNP70, OGA, CARHSP1, NES, UBE2NL, HMGA1, CARS1, EIF5B, TPR, H1-2, SND1, RAB14, GNB1, CSE1L, RUVBL1, G6PD, DDX46, CAND1, MSN, H2BC21, ATP5F1D, AHSA1, HPRT1, SRP72, CYB5R3, VCAN, TSN, COPA, CUL4B, PTMS, NDUFV2, MYL6, DPP3, ATP5MG, SERBP1, XRCC5, SRRM2, AP2A1, MRPL12, SMC2, TPM3, HNRNPM, HSPA4, IDH2, USP7, VCL, OLA1, YWHAH, SOD2, DCTN1, ACOT7, MARCKSL1, RANBP1, COPB1, CTPS1, DEK, RARS1, PSMA3, VDAC2, SRP68, KCNK15, CAV1, TUBB2A, PPM1G, HDLBP, RBM25, EEF1A1, TMED9, RPL3, CIRBP, EIF1AX, MYG1, IDE, HADHA, DPYSL2, PRDX1, HSD17B12, TMPO, ALDH2, GMFG, LONP1, PKM, NPEPPS, PRPS2, GSTP1, ATP6V1E1, RPL29, GGCT, UCHL1, VTA1, ANXA5, RPS27A, EIF4A3, IMMT, PGK1, ETFA, BTF3L4, TPP2, TRAP1, HNRNPA2B1, USP11, MACROH2A2, SNRPB, APRT, SART3, RPS4X, COPZ1, PFKP, DDX17, FUBP1, ACIN1, ERP29, SLC25A5, STOML2, RAB5A, CCT4, DPYSL5, STAT1, SNRPG, PSMA4, HMGB2, TBCD, NOLC1, SEPTIN9, PDHB, SF3B3, SF3B1, RPLP2, FDPS, VARS1, GART, ACO2, TAGLN2, PAFAH1B3, H1-0, H1-10, XPO7, PPP2R1A, PSMC6, CAPN2, SUGT1, FAU, ANXA1, DCTN2, RTRAF, UBA6, CNDP2, ARHGDIA, NUDC, PRKRA, CAPRIN1, PSMB4, PGRMC1, TARS1, MYH14, SF1, TUBB4B, LMNB2, AKR7A2, PSMA2, HSPG2, CTSD, SPTAN1, PRKCSH, CCT6A, PSMA5, OTX1, MYO1B, EIF3H, SUPT6H, YBX1, MCM2, ATP2A2, ENO1, RAD50, TXN, CALM1, PSMD7, ARF1, QDPR, LRPPRC, RRM1, RHOA, TTLL12, UQCRFS1, CAD, SRSF7, ABHD14B, PRPF6, PPA1, SRSF3, EIF4E, H1-3, YWHAZ, ATP5F1B, U2SURP, MAP7D1, PARP1, WDR1, KPNB1, RCN2, KTN1, KARS1, CORO6, TAGLN, TUBA1A, SNRPA, RPL9, MARCKS, RPS8, ALDH18A1, CENPV, THOP1, YWHAE, GDI1, SLC25A3, SLC25A13, HMGB1, SMC4, EBP, RAN, AP1B1, MOGS, SLC25A4, BAZ1B, UBB, IDH1, SAR1A, APOBEC3G, LGALS1, PPP1CC, USP5, SNRPA1, VAPA, NUMA1, OPA1, PRPF8, ACTR1A, HNRNPAB, PRDX4, APEX1, MYO6, EIF4H, COL12A1, RBBP4, EEA1, SGTA, ALYREF, SNRPD2, PIN1, NSF, MACROH2A1, RPN1, RPS17, BAX, RPL22, ANXA6, IQGAP1, PAICS, MSH6, RALY, IPO9, MYBBP1A, FLNC, GCN1, AKR1A1, UQCRC2, H1-1, API5, LAMC1, TOP1, PRDX5, ARF4, IDI1, PSMD8, PEX3, PRPS1, HPCAL1, ATP5F1A, PNN, YWHAG, ASS1, FASN, PSMD13, ACTR3, RPL11, TOP2A, DDX21, HSPA5, ILF3, LAMP1, RAP1A, CA4, MYH7, YWHAQ, UBTF, RPS21, SET, SYNE1, HSPD1, COX5A, CBX5, PDCD6IP, FSCN1, CDK1, HNRNPA0, SLC25A6, CYRIB, UGGT1, ADH5, UBE2M, EIF2B1, RDX, H2BC5, ENO2, OTX2, CALU, ACAT1, DHX15, PRKDC, PTGES3, CSTB, ECH1, MYL12B, CLIC1, STRAP, YKT6, G3BP1, IPO7, LSM2, SMARCA4, CHMP4B, FBL, LASP1, MCM5, PFKM, PSMA1, PDIA6, SNRPD3, SNX12, HINT1, ACLY, APEH, RALA, TRIM4, DDX18, STMN1, RTCB, TOMM22, DUSP3, CACYBP, SH3BGRL, XRCC6, PARK7, MAT2A, COL6A1, TALDO1, RPS16, ERH, HYOU1, ACTN4, DDAH2, CTNNB1, ATIC, H4C1, MRTO4, NSUN2, NUP93, FEN1, TMED10, H2AZ2, TTN, PPP1CB, PRDX2, RPS9, ACO1, PABPC4, RAB5B, COPG1, U2AF1, TNPO3, EIF2S1, CYFIP1, PFKL, SNRPD1, PSMD14, PSMD6, CALD1, VDAC3, SAE1, ARL8B, HSPA9, SLC25A1, PA2G4, UBA52, HCFC1, GNPDA1, KHDRBS1, ANP32A, MACF1, ALDOC, CCT2, RPL14, APMAP, DDX1, SPTBN1, ATP5PB, TIGAR, PCMT1, WBP11, MIF, SRM, PFDN2, ANXA2, VPS35, TUBA1B, GSN, ARPC3, SKP1, RPS2, EIF4G2, ADAR, TUBB, CFL2, RPL19, CALR, BCAP31, DLD, EIF4B, VAT1, ACTA1, SLC25A11, NUDT21, GMPS, SERPINH1, DST, RPS5, UBE2V2, PTBP2, LETM1, GTPBP1, PSMD3, CCT7, S100A6, PSMB3, DNMT1, HNRNPF, ABCF1, SON, PRPF40A, HDGFL2, LSM8, ARCN1, GNB2, LMNB1, G3BP2, PSME1, PDIA4, PHB1, EIF6, RPL10A, SFXN1, BUB3, CCT8, CAPN1, USO1, SCARB2, SARNP, FLNB, RPL7, AP1G1, PSMB2, MCM6, CAPZA2, EPRS1, GFAP, GLUL, DYNC1H1, TXNL1, WARS1, RPL35, DDB1, GLG1, CFL1, KDM1A, EEF2, SEC23A, SYNCRIP, ATP10D, RPS15, STIP1, SMC3, RAB3GAP2, HNRNPR, TBCB, ACTR2, SFPQ, CA2, LRRC59, TPD52L2, PRMT5, PGD, UBR4, HMGN1, MTHFD1, BCLAF1, ARHGEF2, AKAP12, PEBP1, IPO5, RTN3, PFAS, ANP32E, PRDX6, CLTC, C1QBP, AASDHPPT, H3C1, ATP2B2, HSP90AA1, DHX9, OXSR1, CBX3, TKT, PSMA8, GTF2I, GAPDH, ACTR3B, RAB7A, CHD4, RAB2A, MSH2, YARS1, RPLP0, RAB35, CKAP4, GLO1, CBX1, EPB41L2, ASNSD1, DSTN, ZW10, SF3B2, HNRNPU, SSRP1, TLN1, VIM, RPL24, COX4I1, HNRNPA1, PSMB5, MAPRE2, ANXA4, CUTA, SRP14, AKR1B1, CRIP2, PSMC1, SSB, RPL18, UBE2L3, RAP1B, EIF3J, UBE2N, RPL15, RPL38, RPL12, CKAP5, COQ6, PRPS1L1, RAB10, RPS11, TOP2B, AP2B1, RBM8A, BLMH, EIF4G1, PDAP1, PRKACB, AP2A2, CLIC4, DNM1L, SRSF1, TCERG1, RPLP1, GSTO1, PSMB1, XPNPEP1, SMARCA5, EIF5A, GLOD4, RAB1B, ARF5, EFTUD2, EIF2S3, EWSR1, SAFB, PIP, CKB, GOT1, SF3A1, RPS23, DARS1, PREP, UBA2, MYH9, PSMD2, ARPC2, CPSF6, DPYSL3, H2AZ1, MYH10, ILF2, CRYAB, PSIP1, TRIM28, CDC42, MAP1B, TPT1, TARDBP, RAD23B, NCBP1, EIF3B, DYNLRB1, ATP5PD, HNRNPD, PRKAR2A, HSPA6, PEA15, RTN4, RPL22L1, SLTM, LDHA, RPS4Y1, KRAS, PDS5A, NNT, FUS, ARPC5, RAB11B, XPO5, GDI2, ATP1A1, CYB5B, PTMA, EDF1, SEPTIN7, HSP90AB1, RUVBL2, NCAM1, ARL3, RAC1, EIF3A, DBI, GRB2, CDC5L, TNPO1, VPS29, MVP, MCM4, ZYX, CS, ENOPH1, TAF15, PLIN3, RPS7, ATP5PO, PSMC2, BLVRB, SCRN1, UBE2I, EIF3F, SMARCC2, HK1, RPL10L, VCP, MAPK1, GOT2, TPI1, RPS24, TFAM, NPM1, HDGF, DDX23, FTH1, H1-5, TPM4, COTL1, RTN1, PCBP1, MCM7, FERMT2, HSPH1, MCM3, CSNK2B, PNP, MDH1, UPF1, SSBP1, XPOT, PHB2, SSR4, PLEC, ALDOA, SMC1A, HP1BP3, TRA2B, SUGP2, GRHPR, BASP1, DDAH1, HNRNPH3, EIF4A2, HNRNPL, CANX, CCT3, MTCH2, FKBP3, UGP2, VDAC1, ATP5F1C, U2AF1L4, ESD, PELP1, PRDX3, P4HB, DNM1, RPS3, PGM2, CAP1, NUP155, CTTN, SRSF6, SNRPE, AP3D1, DUT, PSMB6, H3-4, PSMD1, SPAG9, SCP2

Column: 40478_2018_548_MOESM2_ESM.xlsx-Correlation_mRNA-Protein_Group3-Gene
Genes (1138): RTCB, USP5, DECR1, H1-1, RPRD1B, APEX1, YWHAG, LMNB1, LAMP1, H1-3, LMNB2, SORD, PRKDC, TTN, SEC23A, RPL35A, SRSF3, MYH9, PKM, ILF3, RPL7, SAE1, TGFBI, THOP1, PSMB6, CCAR2, IDH1, CSTB, HSD17B4, GNB2, SRM, ERP29, CALD1, ERLIN2, RAP1A, KIF1A, COXFA4, COPA, ASPH, CARHSP1, RAB5B, CLUH, CBR1, USP11, CFL2, SLC25A6, CCT8, NSFL1C, RPS21, IDI1, PRPS1L1, CSE1L, EMD, RPS28, PHB1, DPYSL2, FARSA, CALR, KCNK15, LMAN2, SOD2, AGL, CA2, HMGB2, PEA15, CHAMP1, HNRNPA1, H1-5, ACTR3B, AK4, BASP1, ENO2, CAND1, CYC1, APRT, PSMA5, UBTF, PYGL, VDAC3, ERH, DSTN, CCT4, MAPK1, PUS7, RAP1B, DYNC1H1, MAP7D1, RIF1, ELAVL1, DUT, RAB10, SNRPB, RPS24, PSMD6, YWHAZ, SAR1A, VAPB, PNP, RPL8, RAB6A, AHCY, YBX1, CBX5, PRKAR2A, VPS35, PABPC4, SMARCA4, MDH1, RPS4Y1, HNRNPDL, TPM4, ABHD6, VIRMA, RCN1, HSD17B12, POLR2H, PSMD1, BLMH, RAB21, PEBP1, TMEM43, UQCRC1, PARK7, FUS, PFKM, KDM3B, MDN1, DDX27, VARS1, FUBP1, SET, EIF4G2, MCM3, SNRPD1, PFKL, CAPZA1, NONO, MRTO4, EIF2S1, CLIC1, SUGP2, SF3B6, CAP1, KAZN, SARNP, PLOD1, PUF60, RPS3, XRCC1, AKAP12, PSMD13, DDX3X, CYCS, MTHFD1, CNN3, YKT6, COPB1, SND1, RTN3, RBM3, LASP1, CRMP1, PSMB4, SMCHD1, NDUFS1, ISOC1, BAX, HSPA4, NDUFA13, UGDH, ATP5MG, GSTO1, FEN1, LRRC47, DENR, CCAR1, ARHGDIA, RPS17, UBXN1, AARS1, UGP2, GMFB, GLOD4, RANGAP1, NOLC1, XPO1, CBX1, CKAP5, MCM2, RPL3, SNRPG, ACTR3, RPL27A, EIF4E, RRBP1, PFDN2, SNX12, CHCHD3, CKAP4, CRYZ, HAVCR1, PBRM1, RBX1, PSMA4, NOP58, MYL12B, CAPN2, DIS3, SMC3, EIF4G1, CPSF6, LIG3, SF3B3, CYFIP2, PLIN3, RAB14, LANCL1, PSMD4, NPEPPS, SYNE1, RAB7A, NPLOC4, RSL1D1, LONP1, UFL1, PPIH, TPM3, RFC1, ROCK2, RPL10L, FHL1, ANXA4, HSPA4L, PSMD8, EIF3J, U2AF1L4, TPP2, SAP18, HIBCH, YWHAB, CDC42, RPS15, MOGS, TRA2A, OXSR1, NUCLEOLIN, HMGB1, CRKL, TAF15, IDH3A, DDX42, TKT, ARL1, RPL10A, UBE2N, SNRPD2, BUB3, SSRP1, CTSD, MYL9, HNRNPR, EFTUD2, TMED9, TMPO, RPLP2, VCAN, SMC4, ARL3, RHOA, RPS9, PGLS, CANX, IDE, ANXA1, EPRS1, DARS1, CALM1, CAV1, IDH2, PSMC5, SDHB, FBL, TUBA1B, MLEC, EIF3B, XPO5, SLC3A2, EPB41L2, HCFC1, TUBB2A, VAT1L, COL6A2, TMED10, HNRNPK, ATP5PO, YARS1, CLASP1, CUL1, FERMT2, TCEA1, PSMA7, CADPS, MSH2, SOD1, FASN, U2AF2, SMARCA1, HNRNPAB, DDX6, SF3B2, CRABP2, ACTR1A, DPP3, RALY, IPO5, SAFB2, XPNPEP1, CAPN1, WBP11, APEH, HDGFL2, RBM12B, ILF2, ALDH2, DDAH1, ANP32A, DCTN1, RPS27, SFXN1, GNPDA1, SPTBN1, TUBB4A, PRXL2A, CLIC4, PSMC3, RAN, PPM1G, CYB5A, RBBP7, RPS16, UBB, NCKAP1, PIP, C1QBP, IQGAP2, CHD4, AHSA1, STAT1, SEC24C, SSR4, AP2B1, EDC4, MYH10, HNRNPM, SMC2, PDHB, ASAH1, NCBP1, COTL1, COX5B, HSPG2, PYCR1, EDF1, ABCF1, CUL3, TEX10, NNT, CARS1, DDX23, SPAG9, MAP1B, DIAPH1, PEX3, SEPTIN7, PSMD14, SRP9, MVP, TPI1, YWHAE, PRPSAP2, ATP5F1B, PSMB7, NIBAN2, ACO1, ALDOA, CAPNS1, DLD, HNRNPA2B1, ACP1, FAF1, AP3B1, CRIP2, TIMM50, SNRNP200, CPD, QDPR, LAP3, DLAT, PNN, ATP5F1A, CAPZB, NUMA1, KIF5B, POR, HNRNPU, SMARCC2, NDRG1, IGF2BP1, SNRPA1, ATP5F1D, TP53BP1, HK1, DHX30, HDGFL3, LGALS1, PRMT5, GDI1, PGK1, SNRPD3, ATIC, MARCKS, PSMC2, TRIM4, STAG2, ADAR, DYNC1I2, NOC3L, PDCD5, WARS1, PTRH2, VCP, MIF, RPS27A, PGM2, PRPS2, FTSJ3, PGRMC2, SRRM1, GOT1, HMGN2, PSMB1, BSG, ITGAV, FSCN1, FKBP10, SH3BGRL3, GSTP1, RPS8, SDHA, NSF, CCT2, MDH2, HSPA6, ENO1, SFN, ACTR2, HNRNPL, TUBB4B, RPS29, VCL, RBBP4, RCOR3, DNM1, GNB1, H2BC21, IPO9, VDAC2, ACTN4, PRKRA, UPF1, COX4I1, SF1, PPA1, CTNNB1, ATP6V1E1, LRP1, MCM5, PLEC, USO1, TBCD, BCLAF1, SFPQ, AK1, PSMC1, COPG1, SCAF4, HK2, HUWE1, PRKACB, THYN1, GSR, DCPS, ADRM1, TUBA1A, IARS2, NDUFA9, SNRNP70, PABPC1, STIP1, GPI, PSME3, SSR1, LARP1, OCIAD2, EEF1D, PIN1, PA2G4, ATP5F1C, BTF3L4, KCTD12, TMX1, CKB, PTGR1, SYMPK, YLPM1, H1-0, USP9X, COL6A1, TARDBP, NPM1, ECH1, U2AF1, LRRC59, ECHS1, XRN2, SEPTIN9, MYO1B, PDCD6IP, STRAP, SMC1A, CLTC, SSB, SUPT16H, SF3B1, UQCRFS1, EIF4B, NUCKS1, APOBEC3G, ATP2B2, HSPB1, CTTN, SNRPA, MYO6, SSBP1, S100A6, ARPC2, ATP2A2, OPA1, TLN1, TIGAR, FTL, FAU, SRRM2, HSP90AB1, HINT1, AP1B1, CYB5R3, MSH6, HMGN5, ANXA2, SLC25A13, RABGAP1L, NES, COL12A1, XPOT, STOML2, PFN2, TPD52L2, H1-10, ATP5PB, RAB5A, IAH1, TGM2, H2AZ1, MYOF, AIMP1, MAP1LC3B, RPL31, POLR2E, TOP1, MAPRE1, SRP72, TCERG1, HYOU1, RPL19, WDR5, EIF5A, COPZ1, PRPF6, CDC5L, TBCB, RPS23, SLC25A5, TRA2B, TFAM, HSPH1, PRMT1, SKP1, MARCKSL1, CLCC1, SLC25A1, BCL2L1, TRIP10, XPO7, HSPA5, ANXA6, RPL11, SPTAN1, RPA2, ALDH9A1, SRSF10, ANP32E, PAFAH1B3, NDUFS3, UBA1, NSUN2, TXNRD1, VAPA, ZNF318, PPP1CB, SLC39A7, YWHAH, CAPZA2, SNRPE, HDGF, CROCC, DHX9, DNM1L, IGF2BP3, RPL18, NUP205, TUBAL3, SFXN3, ZW10, ASNSD1, GLO1, GGCT, PSMB2, PSMA3, GOT2, GCN1, H2BC5, CACYBP, SRRT, PTGES3, CENPV, NUP107, NDUFV2, HEBP1, COX5A, DST, UCHL1, RPS6, CSTF3, TARS1, PGRMC1, CHD7, PTBP1, AP3D1, TOMM22, MRPL12, RPL27, PPIL1, CUL5, ADSL, UQCRC2, PSME1, EIF2S3, RPRD2, IGF2R, PRPF40A, STMN1, DDX1, IPO4, H3-4, CDK6, GSPT2, KARS1, RPL12, NUP133, PDCD11, EIF4A2, FLNC, PRPS1, RPS4X, CNTN1, H1-4, VASP, COPE, AP2A1, TPM1, PSMB5, RTN4, APMAP, AKR1A1, RAD23B, MCM6, UBE2O, RARS1, RPS11, CYB5B, GFAP, RANBP2, TAGLN, ACAA2, RPS5, PSMC6, PTBP2, AK3, SMS, UBA6, MCM7, ARCN1, RPL38, RPS6KA5, G3BP2, CCT3, CSNK2A2, PCNP, PSAT1, ADNP, MTCH2, OGDH, TIPRL, CRK, RPL35, HSPB6, RPL30, HMGB3, FH, PRDX3, MACROH2A1, PTMS, EZR, MYL6, PSMA8, TNPO3, PCBP1, USP7, DYNLRB1, ANP32B, SLC25A4, CRYBB3, THUMPD1, IMMT, H1-2, ETFA, DDX46, IMPDH2, OTX1, HACD3, UGGT1, UCHL3, GLG1, NUP210, SLC25A11, MTA1, AIMP2, PRDX2, PDS5A, STXBP1, RPS14, UBE2L3, ATP2B1, PDHA1, ESYT1, UBE3A, UBA2, DHX15, HEATR1, NCAPD2, RTRAF, ACTR3C, HNRNPF, TPT1, SMARCA5, TOP2A, ZC3H18, SRI, ARHGEF2, ACTN1, SCARB2, AKR1B1, EIF3G, ACO2, IQGAP1, NT5C, RSU1, PDS5B, HADHB, POLR2B, RUVBL2, VAT1, NUP50, BLVRA, GEMIN5, TSN, NUDT5, ARPC3, LRPPRC, HPCAL1, RPS19, SLTM, PFKP, SUB1, CAD, RAD50, H2AC6, VBP1, THRAP3, EEF2, FLNB, RPL9, RALA, LSM8, BPNT1, LZIC, CYRIB, ACTA1, SNRPF, ATP5PD, ARF1, BLVRB, RPS2, CUTA, SF3A1, WDR1, MYBBP1A, GPX4, PSMD2, RDX, PYGB, GAP43, TXNL1, ALDOC, NEFM, ALDH7A1, PLCG1, CMPK1, EIF3A, DDX18, RAB5C, RAB11B, PSMD11, MYG1, ABHD14B, DCTN2, DBN1, TRIM28, RCN2, EEF1A1, UBE2I, TALDO1, SON, CTSB, PSMD12, COPS3, SLC25A3, VPS25, ACLY, ETFB, GTPBP4, H4C1, TUBB, GRPEL1, SRSF1, STMN2, RUVBL1, HP1BP3, SERBP1, PCMT1, SRSF7, RPS15A, ERLIN1, PAFAH1B2, GMPS, AFG3L2, SERPINH1, PSMD7, MAP4, NUDC, CFL1, NDUFB10, GSTM3, COQ6, ALDH18A1, POP1, HSP90AA1, AP2A2, PELP1, CHTOP, UBR4, MSN, FTH1, MGST3, GSN, ACAT1, RPLP1, MED1, ECI1, RAB3GAP2, EIF4A3, MACF1, LDHA, H3C1, TPP1, KPNB1, DBI, TRAP1, SUGT1, PSMC4, NLN, UBE2V2, TPR, CORO6, TOP2B, HDLBP, ARF4, P3H1, MSI1, SRSF6, AP1G1, CCDC88A, CCT5, PPP2R1A, HNRNPH1, HSPA9, HSPD1, ASS1, PDAP1, PTMA, MACROH2A2, ACTC1, PRKCSH, CYFIP1, VDAC1, SRP14, H2AZ2, RPL14, ACIN1, CPPED1, TUBB2B, NOP2, MAGED2, PSMA2, PAFAH1B1, LAMC1, TXN, CUL4B, LSM2, CLNS1A, XRCC6, HDDC2, EIF5B, EEA1, UBE2NL, NCAM1, CD44, SPTBN2, UBA52, SRP68, SCFD1, HNRNPD, BAZ1B, HMGN1, USP14, MAGOHB, HNRNPA0, LAMB1, FDPS, RAB1B, HADH, TJP1, NDUFA5, RBM8A, GRB2, AKR7A2, RPN1, DDB1, RPLP0, RPL22, DDAH2, RPL29, CRYAB, POGZ, CHMP4B, EML4, ADH5, DPYSL3, EIF3H, GMFG, EIF5, GLIPR2, PHPT1, VIM, RANBP1, P4HB, ESD, MAT2A, SGTA, RNH1, CNDP2, CS, RPL22L1, HMGA1, DCTPP1, NUDT21, RPL15, PSME4, IPO7, EIF4H, CTPS1, ARF5, ANXA5, API5, EIF3I, SHMT2, MAT2B, CAPRIN1, LIMA1, SEC61B, PGD, HDAC2, PDIA4, PNPT1, PRDX1, ACSL3, RBM4B, EIF3L, TTLL12, ALYREF, UBE2M, PRDX6, PHB2, CORO1C, PSMB3, MYO1C, ATP6V1A, RAC1, RO60, CALU, TMED2, CLIP2, BCAP31, COPB2, ARF6, EIF3M, IARS1, PDIA6, RPL24, OLA1, EMG1, RBM39, PSMD3, AASDHPPT, RAB35, PPIB, SNRPB2, EWSR1, DRG1, BAG6, UBE2K, KHDRBS1, PFAS, PRPF8, PARP1, EIF6, GTF2I, CCT6A, PRDX4, PRDX5, PSIP1, CCT7, DAD1, SNX3, MYH14, BTF3, GDI2, IMPA1, SAFB, GART, YWHAQ, GPX1, TNPO1, HADHA, PAICS, DIABLO, G3BP1, TAGLN2, SYNCRIP, CCDC124, GRHPR, RRM1, TMEM109, RPS7, TSLIG3B, NNMT, OTX2, CBX3, NUP160, FN1, KTN1, SART3, HSD17B10, U2SURP, RAB2A, LETM1, DYNC1LI2, CDIPT, CHORDC1, FKBP3, HNRNPH3, DSG4, MCM4, DNMT1, DEK, DDX17, PPP1CC, ATP1A1, PSMA1, GAPDH, ALDH1B1, HPRT1, UBAP2L, PREP, CIRBP, ATP10D, NUP155, GLRX3, DDX21, PRPF19, RBM25, TNC, ZYX, LARS1, XRCC5, NUP93, SH3BGRL
